Paper: PMC13630078
Gene lists read by software from the paper's tables and supplementary files (Rummagene). Names were converted to human gene symbols, whatever the organism studied; row order is not kept.

Column: bmjopen-16-9-s001.pdf-13-The_following_questions_will_ask_about_the_child_s_personal_habits
Genes (8): C7 C12orf57 C4A C9 C6 C2 C5 C3

Column: bmjopen-16-9-s002.pdf-5-The_following_questions_will_ask_about_the_child_s_current_basic_development
Genes (5): C6 C2 C3 C5 C4A

Column: bmjopen-16-9-s004.pdf-5-Unnamed_0
Genes (7): C7 C2 C3 C6 C9 C5 C4A
